Source: Rummagene, which extracts columns of genes from supplementary tables. Genes are given as human symbols even where the study used another organism, and not in the table's order.

Genes (8): CXCL8, CYP1A1, IL10, IL17A, IL22, IL6, MT-CO2, SOCS3
Column: ijerph-09-04321.nxml--Unnamed_0
Caption: markers to gain a perspective on the relative importance of IL-22 as a biomarker (**Table 2**)  Study on the influence of specific allergic status of all thirty children on the expression of several biomarkers as assessed by comparing children showing positive IgE reaction versus negative reactions, specifically to egg, milk or wheatprimermedian (95%CI)IL6IL8IL10IL17IL22COX2CYP1A1Foxp3SOCS3RelB

Paper: PMC3546764
